Paper: PMC12371269
Source: Rummagene, which extracts columns of genes from supplementary tables. Genes are given as human symbols even where the study used another organism, and not in the table's order.

Column: IMT2-4-e70044-s002.xlsx-S2-Unnamed_2
Genes (6): IMP3 PTCHD4 MEP1A OPN5 PLA2G7 CD2AP
